Paper: PMC11483370
Source: Rummagene, which extracts columns of genes from supplementary tables. Genes are given as human symbols even where the study used another organism, and not in the table's order.

Column: fmed-11-1462810.nxml-Table_1-Cancer_type
Genes (18): ATM, ATR, BLM, CENPX, FAAP100, FAAP20, FAAP24, FANCA, FANCB, FANCC, FANCD2, FANCE, FANCF, FANCG, FANCI, FANCL, FANCM, RAD18
